Paper: PMC12132127
Source: Rummagene, which extracts columns of genes from supplementary tables. Genes are given as human symbols even where the study used another organism, and not in the table's order.

Column: NIHPP2024.08.14.24311911V2-supplement-1.pdf-0-Gene
Genes (24): ACTC1, APOB, ATM, BRCA1, BRCA2, CHEK2, DSC2, DSG2, DSP, HNF1A, LDLR, MLH1, MSH2, MSH6, MYH7, MYL2, PCSK9, PKP2, PMS2, TMEM43, TNNT2, TP53, TPM1, TTN

Column: NIHPP2024.08.14.24311911V2-supplement-1.pdf-1-HNF1B
Genes (14): ACVRL1, BMPR1A, COL3A1, ENG, GCK, HFE, HNF4A, KCNH2, KCNQ1, PTEN, RPE65, SMAD4, STK11, WT1

Column: NIHPP2024.08.14.24311911V2-supplement-1.pdf-6-Gene
Genes (9): APOB, ATM, BRCA1, BRCA2, LDLR, MLH1, MSH6, TP53, TTN
